Paper: PMC9840153
Source: Rummagene, which extracts columns of genes from supplementary tables. Genes are given as human symbols even where the study used another organism, and not in the table's order.

Column: mmc3.xlsx-Sheet1-Neuron
Caption: We divided neuron-enriched genes into glutamatergic neuron- and GABAergic neuron-enriched genes and their subtypes (**Table S2**)  Table S2. Cell type-enriched gene list, related to Figures 1 and 2
Genes (410): ABTB3, ACYP1, ADAM22, ADAM23, ADD2, AFF2, AHI1, AMPH, AP1S2, AP3B2, AP3M2, ARHGAP20, ARHGEF3, ARL4C, ARX, ASNS, ATP1B1, ATP6V1A, ATP6V1G2, ATP8A2, ATRNL1, B3GALT2, B4GALT6, BASP1, BBS7, BEX1, BEX2, BEX5, BLCAP, BSCL2, BTBD8, CACNA1E, CACNA2D1, CACNA2D3, CACNG3, CADPS, CALB1, CALB2, CAMK1G, CAMKV, CAP2, CBLN2, CBLN4, CCDC136, CCDC85A, CCK, CCNA1, CCSER1, CD200, CD24, CDH13, CDH18, CDH8, CDH9, CDK14, CDK5R1, CDKL5, CELF4, CERS6, CHGB, CHRNA6, CIT, CKMT1A, CKMT1B, CLSTN2, CLVS1, CLVS2, CNKSR2, CNR1, CNRIP1, CNTN3, CNTN4, CNTN5, CNTNAP2, COCH, CPLX2, CPNE4, CRACD, CREG2, CRH, CRHBP, CRYM, CSRNP3, CYP4X1, DAB1, DCLK1, DIRAS2, DLG3, DLX1, DLX6, DNM1, DOCK3, DPP6, DYNC1I1, EFNB3, ELAVL2, ELAVL4, ELMOD1, ELOVL4, ENO2, ENTPD3, EPDR1, EPHA7, EYA4, FABP3, FAM169A, FAM216A, FAM3C, FBXL2, FBXO16, FGF12, FGF14, FGF9, FLRT3, FRY, FSTL5, FXYD6, GABBR2, GABRA1, GABRB2, GABRB3, GABRG2, GABRG3, GAD1, GAD2, GDA, GDAP1, GFOD1, GLRA2, GLRB, GNAL, GNB5, GNG3, GNG4, GOT1, GPR137C, GPR158, GPRASP1, GPRASP2, GPRASP3, GRIA1, GRIA3, GRIA4, GRIK1, GRIK2, GRIN2A, GRIN2B, GRIN3A, GRK3, GRM7, GRPR, GSTA4, GUCY1B1, H4C8, HAPLN1, HMGCLL1, HOOK1, HPCAL4, HS6ST3, HSPA12A, HSPB3, HTR2A, HYCC2, IDS, IGFBP5, INA, INPP5F, ITGBL1, ITPR1, KALRN, KCNA3, KCNB1, KCNC2, KCNH1, KCNIP4, KCNJ3, KCNMB2, KCNT2, KCTD16, KIAA1217, KIF3A, KIF3C, KIT, KITLG, KLC1, KLHL13, KRT222, LARGE1, LDOC1, LGI2, LINGO2, LMO7, LMTK2, LNP1, LONRF2, LRFN5, LRP11, LRRC7, LRRC8B, LRRTM2, MAGI1, MAP2, MAP7D2, MAPK9, MARK1, MDH1, MICU3, MLLT11, MOAP1, MORN4, MRAP2, MYO16, MYO5A, NAP1L2, NAP1L3, NAP1L5, NAPB, NBEA, NDNF, NECAP1, NEDD4L, NEFL, NEGR1, NELL1, NELL2, NETO1, NETO2, NEXMIF, NMNAT2, NOL4, NPTN, NPY, NPY1R, NRIP3, NRSN1, NRXN3, NSG1, NSG2, NT5DC3, NUDT10, NXPH2, OLA1, OPRK1, OXCT1, PARM1, PCDH11X, PCDH11Y, PCDH19, PCDH8, PCDHA1, PCDHAC2, PCDHGC4, PCLO, PCP4, PCP4L1, PDP1, PDXP, PDYN, PEG10, PEG3, PENK, PGM2L1, PIP5K1B, PJA1, PKP2, PLCXD3, PLD5, PLEKHA5, PLPPR4, PLPPR5, PLXNC1, PNMA2, PNMA8A, PNOC, PPM1E, PPP3CB, PREPL, PRKAA2, PRKAR2B, PRKCB, PRKCE, PRMT8, PSMG4, PTCHD4, PTHLH, PTPRN2, PTPRT, PVALB, RAB3A, RAB3B, RASGRF1, RBFOX1, RBFOX2, RBM11, RBM24, RCAN2, REEP1, REEP5, RELN, RFK, RGMB, RGS4, RGS7, RGS7BP, RIMS3, RIPOR2, ROBO2, RTN1, RTN3, RXFP1, SAMD12, SCAI, SCAMP5, SCG2, SCG5, SCN1A, SCN2A, SCN3A, SCN8A, SERPINI1, SERTM1, SETD6, SGTB, SH3GL2, SHISA9, SLC10A4, SLC12A5, SLC17A7, SLC24A3, SLC25A12, SLC2A13, SLC32A1, SLC38A1, SLC4A10, SLC4A8, SLC60A1, SLC7A14, SLC9B2, SLITRK4, SNAP25, SNAP91, SNTG1, SNX10, SORCS3, SPHKAP, SRRM4, SST, ST6GALNAC5, ST8SIA5, STAT4, STMN2, STS, STXBP1, STXBP5L, SULT4A1, SUSD4, SV2A, SV2B, SVOP, SYN1, SYN2, SYNGR3, SYNJ1, SYNPR, SYP, SYT1, SYT13, SYT16, SYT4, SYTL5, TAC1, TAC3, TAGLN3, TCEAL2, TCEAL6, THRB, THSD7A, TMEM130, TMEM178A, TMEM35A, TOX3, TRAPPC2L, TRAPPC6B, TRHDE, TSPAN13, TSPYL1, TSPYL2, TSPYL4, TTC9, TUSC3, UBE2QL1, UBE2T, UCHL1, UNC5D, VAMP1, VAT1L, VDAC3, VIP, VSNL1, VSTM2A, VWC2, VWC2L, XKR4, YWHAG, YWHAH, ZCCHC12, ZMAT4, ZNF25, ZNF385D, ZNF483

Column: mmc3.xlsx-Sheet1-Astrocyte
Caption: We divided neuron-enriched genes into glutamatergic neuron- and GABAergic neuron-enriched genes and their subtypes (**Table S2**)  Table S2. Cell type-enriched gene list, related to Figures 1 and 2
Genes (231): ACAA2, ACBD7, ACKR3, ACSBG1, ACSS1, ACSS3, ADGRA3, ADGRV1, ADHFE1, ADORA2B, AGT, AHCYL1, AHCYL2, AK4, ALDH1A1, ALDH1L1, ALDH2, ALDH7A1, AMOT, ANTXR1, AQP4, ARHGEF26, ASPNAT, ASRGL1, ATP13A4, ATP1A2, ATP1B2, BBOX1, BDH2, BMPR1B, CABLES1, CACHD1, CAMKMT, CARMIL1, CBS, CDH20, CERS1, CHI3L1, CHPT1, CHST10, CKB, CLDN10, CLU, CNN3, CNTFR, CPE, CRB1, CST3, CYP4F11, CYP4V2, DCHS2, DCXR, DDAH1, DIO2, DTNA, EDNRB, EFEMP1, ELOVL2, EMX2, ENHO, ENTREP1, EPHB1, EPHX1, ETNPPL, F3, FADS2, FAM107A, FAM167A, FBXO2, FERMT2, FGF2, FGFR3, FJX1, FREM2, FXYD1, FZD8, GAREM2, GDPD2, GFAP, GJA1, GJB6, GLI3, GLIS3, GLUD1, GLUD2, GLUL, GNA14, GOLIM4, GPAM, GPC5, GPR143, GPR37L1, GPT2, GRAMD1C, GRAMD2B, GRM3, GSTM5, HEPACAM, HEPH, HHATL, HSD17B6, HSDL2, ID4, IDH2, IL17D, IL33, IRAG1, ITM2C, ITPKB, KCNN3, KLF15, LGR4, LHX2, LIX1, LRIG1, MAPK4, MGST1, MID1, MLC1, MMD2, MMP28, MOXD1, MRO, MSI2, MT3, MYBPC1, MYO10, MYORG, NCAN, NDP, NHERF1, NKAIN3, NOTCH2, NQO1, NTM, NTRK2, NTSR2, NUDT3, NUDT6, OAF, OLFM2, P2RY1, PALLD, PAMR1, PAPLN, PAX6, PBXIP1, PCDHGC3, PDK2, PHKA1, PIK3C2A, PIPOX, PLOD2, PLPP3, PLSCR4, PLTP, POFUT3, PPARA, PPP1R1B, PPP1R3C, PREX2, PRODH, PRSS35, PSD2, PTCH1, PTN, PYGM, RANBP3L, RFX4, RGR, RGS20, RHPN2, RIDA, RLBP1, RNF182, RYR3, S100A1, SCARA3, SDC2, SDC4, SEC14L2, SELENBP1, SEMA4A, SEMA4B, SERPINE2, SFXN5, SHISA4, SLC13A5, SLC14A1, SLC16A9, SLC1A2, SLC1A3, SLC1A4, SLC25A18, SLC25A20, SLC25A33, SLC39A12, SLC44A2, SLC44A3, SLC4A4, SLC6A11, SLC7A10, SLC7A11, SLCO1C1, SMOX, SNTA1, SOX9, SPARCL1, SPON1, SSPN, STK33, STON2, STOX1, TLCD1, TMEM47, TMEM94, TNFSF13, TNS3, TPCN1, TPD52L1, TRIL, TRPM3, TRPS1, TST, TTYH1, TUBB2B, UNG, WFS1, WWC1, ZFYVE21, ZNRF3

Column: mmc3.xlsx-Sheet1-Microglia
Caption: We divided neuron-enriched genes into glutamatergic neuron- and GABAergic neuron-enriched genes and their subtypes (**Table S2**)  Table S2. Cell type-enriched gene list, related to Figures 1 and 2
Genes (355): ABCC4, ABL2, ADA2, ADAM17, ADAM28, ADAP2, ADCY7, ADORA3, ADPGK, ADPRH, AIF1, AKAP13, ALOX5, ALOX5AP, ANKRD22, ANKRD44, AOAH, APAF1, APBB1IP, APOC2, ARHGAP15, ARHGAP25, ARHGDIB, ARRB2, ATM, ATP13A3, ATP1B3, ATP8B4, B3GNT5, B4GALT1, BHLHE41, BIN2, BLNK, BTK, C1QA, C1QB, C1QC, C3, C5AR1, CAPNS2, CASP1, CASS4, CCL20, CCL3, CCL3L1, CCL3L3, CCL4L2, CCR1, CCR5, CD163, CD180, CD274, CD300A, CD33, CD4, CD53, CD58, CD68, CD74, CD84, CD86, CD93, CEBPB, CHD1, CLEC4A, CLEC5A, CLEC9A, CMKLR1, CMTM3, CMTM6, CMTM7, CNPY3, CPVL, CREM, CSF1R, CSF2RA, CTSB, CTSC, CTSS, CTTNBP2NL, CX3CR1, CXCL16, CYBB, CYFIP1, CYSLTR1, CYTIP, CYTL1, DAGLB, DCSTAMP, DDX21, DGKA, DHRS9, DIAPH2, DNTTIP2, DOCK11, DOCK2, DOCK8, EDEM1, EGR3, EIF4A3, ELF1, ELL2, EMB, EML4, ETS2, ETV6, EVI2B, F13A1, FAM149A, FCAR, FCER1G, FCGR1A, FCGR2A, FCGR2B, FCGR2C, FCGR3A, FGD2, FGD4, FGL2, FKBP5, FMNL3, FNIP2, FOLR2, FPR1, FPR3, FYB1, GAB3, GAL3ST4, GGTA1, GLA, GMFG, GNA13, GNAI3, GNB4, GPR34, GPR84, GPX1, HACD4, HAMP, HAVCR2, HCK, HCLS1, HCST, HIF1A, HK2, HLA-DMA, HLA-DMB, HLA-DPA1, HLA-DQA1, HLA-DRA, HLA-DRB4, HMOX1, HPGDS, HPS3, HS3ST4, IER5, IFI16, IFI30, IGSF10, IGSF6, IKBIP, IKZF1, IL10, IL10RA, IL13RA1, IL18, IL6R, INPP5D, IPCEF1, IRAG2, IRAK3, IRF8, ITGA9, ITGAM, ITGAX, ITGB2, KBTBD8, KCTD12, KLHL6, LAIR1, LAPTM5, LAT2, LCP1, LGMN, LHFPL2, LILRB4, LIMS1, LPAR5, LPCAT2, LPXN, LY75, LY86, LYN, LYVE1, LYZ, MAFB, MALT1, MAP2K3, MAP3K8, MASTL, MFSD1, MILR1, MIOS, MIS18BP1, MKNK1, MMP19, MMRN1, MNDA, MOB1A, MOB3C, MPEG1, MRC1, MS4A4A, MS4A6A, MS4A7, MSR1, MTHFD1L, MTHFD2, MYC, MYOF, NABP1, NAGA, NCF2, NCKAP1L, NFKB1, NLRP3, NRROS, OLFML3, OTUD1, OTULINL, P2RY12, P2RY13, P3H2, PABPC1, PABPC4, PAG1, PALD1, PANX1, PARVG, PDE3B, PDGFB, PELI1, PGM2, PIK3AP1, PIK3CG, PIK3R5, PILRA, PLA2G4A, PLCB2, PLCG2, PLEKHO1, PLIN2, PLXDC2, PTAFR, PTGS1, PTPN6, PTPRC, PYGL, RAB20, RANBP2, RASGEF1B, RASSF5, RBM47, RCOR1, REL, RGS10, RGS18, RHOH, RILPL2, RIN2, RNASE6, RNASET2, RNF149, RP2, RUNX1, S100A11, SAMHD1, SAMSN1, SAT1, SCIMP, SCIN, SDCBP, SELPLG, SERPINA1, SERPINB9, SFMBT2, SGK1, SH2B3, SIGLEC10, SIGLEC14, SIGLEC8, SKAP2, SKIL, SLA, SLC15A4, SLC1A5, SLC25A37, SLC2A5, SLC7A7, SMAP2, SOAT1, SOCS6, SORL1, SPATA13, SPRY1, SPTLC3, SRGAP2, SRGAP2B, SSH2, ST6GAL1, ST8SIA4, STX4, SUSD6, SWAP70, SYAP1, SYK, TAGAP, TBXAS1, TGFBR1, TGIF1, TIPE3, TLR10, TLR2, TLR3, TLR5, TLR6, TLR7, TM6SF1, TMEM106A, TMEM156, TNFRSF1B, TNFSF18, TNFSF8, TREM1, TREM2, TRIM22, TRIM34, TRIM38, TUT7, TYROBP, UBAC2, UCP2, USP15, USP36, USP53, VAMP8, VSIG4, WDR91, XBP1, ZFHX3, ZFP36L2, ZNF217, ZNF267, ZNF331, ZNRF2

Column: mmc3.xlsx-Sheet1-Endo
Caption: We divided neuron-enriched genes into glutamatergic neuron- and GABAergic neuron-enriched genes and their subtypes (**Table S2**)  Table S2. Cell type-enriched gene list, related to Figures 1 and 2
Genes (90): ABCB1, ACTN4, ADGRL4, AKR1E2, APOL3, ARRDC2, ATP10A, BGN, BSG, BTNL9, CA4, CALD1, CAVIN1, CCDC3, CD34, CDH5, CFH, CLDN5, CLIC5, COLEC12, COX7A1, CX3CL1, CXCL1, CYSLTR2, CYYR1, ECSCR, EDN1, EDN3, EMP2, ENG, EPAS1, ESAM, ESYT2, FHL5, FN1, GBP4, GIMAP5, GIMAP7, GPX3, HEG1, HYAL2, IFI44L, IFITM3, IL32, ITM2A, JCAD, KDR, KIF5A, LEF1, LEPR, LY6E, MATN3, MFSD2A, MUSTN1, MYCT1, MYL9, NET1, NNAT, NOTCH3, OAS3, OMD, PAPSS2, PTGDR2, RAMP2, RGS5, ROBO4, RPL21, RPS10, RPS18, RPS27, RSAD2, S100A10, SCARB1, SLC16A4, SLC2A1, SLC38A5, SLC5A6, SLC7A1, SLC7A5, ST6GALNAC1, ST8SIA6, TAGLN2, TCN2, TGM2, TIE1, TMEM204, TNS1, TNS2, TPM2, VAMP5

Column: mmc3.xlsx-Sheet1-Oligodendrocyte
Caption: We divided neuron-enriched genes into glutamatergic neuron- and GABAergic neuron-enriched genes and their subtypes (**Table S2**)  Table S2. Cell type-enriched gene list, related to Figures 1 and 2
Genes (112): ABCA8, AGAP1, ANLN, ANP32B, APOD, ASPA, ATG4C, BCAS1, BCHE, CA10, CAPN3, CARNS1, CCP110, CD9, CDH19, CDK19, CDKN1C, CLCA4, CLDN11, CLDND1, CLMN, CNDP1, CNP, CNTN2, CREB5, CRYAB, CTNNA3, DBNDD2, DYNC1LI2, ENOX2, ENPP2, ERBB3, ERMN, FA2H, FAM107B, FAM124A, FOLH1, GJB1, GOLGA7, GPR37, GREM1, HHIP, HIP1, HIPK2, HSD11B1, JAM3, KCNH8, KCNJ2, KLHL4, KLK6, KLRC3, LARP6, LHFPL3, LPAR1, MAP4K4, MAP6D1, MBP, MOBP, MOG, NDRG1, NEK7, NINJ2, OLIG1, OLIG2, OPALIN, PACC1, PAIP2B, PCDH15, PCSK6, PDE8A, PDGFRA, PIP4K2A, PKP4, PLAAT3, PLCL1, PLEKHH1, PLLP, PLP1, PLPPR1, PPP1R14A, PRRG1, PTP4A2, PTPDC1, QDPR, RAPGEF5, RBP7, RHOU, S1PR5, SH3PXD2A, SLAIN1, SLC44A1, SMOC1, SOX10, SOX8, ST18, SYNJ2, TF, TGFA, THBS2, TMC7, TMEM125, TMEM144, TMEM63A, TNR, TP53INP2, TRIM59, TULP4, TYMS, UGT8, VCAN, ZDHHC9, ZNF488

Column: mmc3.xlsx-Sheet1-Glut
Caption: We divided neuron-enriched genes into glutamatergic neuron- and GABAergic neuron-enriched genes and their subtypes (**Table S2**)  Table S2. Cell type-enriched gene list, related to Figures 1 and 2
Genes (38): ADD2, ARHGAP20, ATRNL1, B3GALT2, CACNA1E, CDH13, CDK5R1, CDKL5, CNR1, CSRNP3, DCLK1, EPHA7, FSTL5, GABRB3, GNG4, GRIA3, GRIK2, GRIN2B, GRK3, KALRN, KIF3C, KIT, LINGO2, LMO7, LRRC7, LRRC8B, LRRTM2, MAP2, MARK1, NBEA, NEDD4L, NELL2, NOL4, PRKAR2B, RELN, SCN3A, SYT16, UNC5D

Column: mmc3.xlsx-Sheet1-GABA
Caption: We divided neuron-enriched genes into glutamatergic neuron- and GABAergic neuron-enriched genes and their subtypes (**Table S2**)  Table S2. Cell type-enriched gene list, related to Figures 1 and 2
Genes (84): ABTB3, ADAM22, B4GALT6, CALB1, CALB2, CAMK1G, CCK, CHGB, CHRNA6, CREG2, CRH, CRHBP, ENO2, ENTPD3, EPDR1, FGF14, GABRA1, GABRB2, GAD1, GAD2, GDA, GNG3, GOT1, GPR158, GPRASP1, GRIA4, GRIK1, GRIN2A, GRIN3A, GRPR, HOOK1, HSPB3, HTR2A, ITPR1, KCNC2, KCNH1, KCNIP4, KRT222, MRAP2, NAPB, NPTN, NRIP3, NRSN1, NRXN3, OXCT1, PCP4, PLD5, PRKCB, PVALB, RAB3B, RCAN2, RGS4, RXFP1, SCG2, SCN1A, SCN8A, SERPINI1, SGTB, SLC12A5, SLC17A7, SLC24A3, SLC2A13, SLC32A1, SLC60A1, SLC7A14, SV2B, SYN1, SYNJ1, SYNPR, SYP, SYT4, SYTL5, TAC3, THRB, TMEM130, TRHDE, TSPYL2, VAMP1, VAT1L, VIP, VWC2, YWHAH, ZCCHC12, ZNF483

Column: mmc3.xlsx-Sheet1-CALB2
Caption: We divided neuron-enriched genes into glutamatergic neuron- and GABAergic neuron-enriched genes and their subtypes (**Table S2**)  Table S2. Cell type-enriched gene list, related to Figures 1 and 2
Genes (16): ABTB3, CALB2, CHGB, CHRNA6, CRH, ENO2, GRIN3A, OXCT1, RAB3B, SCG2, SLC24A3, SYNPR, SYT4, VAT1L, VWC2, ZCCHC12

Column: mmc3.xlsx-Sheet1-CALB1
Caption: We divided neuron-enriched genes into glutamatergic neuron- and GABAergic neuron-enriched genes and their subtypes (**Table S2**)  Table S2. Cell type-enriched gene list, related to Figures 1 and 2
Genes (32): ADAM22, CALB1, ENTPD3, EPDR1, FGF14, GABRA1, GABRB2, GAD1, GAD2, GNG3, GOT1, GPR158, GRIA4, GRIK1, HOOK1, ITPR1, KCNIP4, MRAP2, NAPB, NPTN, NRIP3, NRXN3, PCP4, PLD5, RCAN2, SCG2, SLC12A5, SLC32A1, SLC7A14, SV2B, SYNPR, TMEM130

Column: mmc3.xlsx-Sheet1-NOS1
Caption: We divided neuron-enriched genes into glutamatergic neuron- and GABAergic neuron-enriched genes and their subtypes (**Table S2**)  Table S2. Cell type-enriched gene list, related to Figures 1 and 2
Genes (18): CALB1, ENTPD3, GABRA1, GABRB2, GAD2, GPR158, ITPR1, KCNIP4, NPTN, NRXN3, PCP4, PRKCB, SLC12A5, SLC32A1, SLC7A14, SYNPR, SYTL5, TSPYL2

Column: mmc3.xlsx-Sheet1-PVALB
Caption: We divided neuron-enriched genes into glutamatergic neuron- and GABAergic neuron-enriched genes and their subtypes (**Table S2**)  Table S2. Cell type-enriched gene list, related to Figures 1 and 2
Genes (11): B4GALT6, EPDR1, GOT1, GPR158, KRT222, MRAP2, PVALB, SCN1A, SLC12A5, VAMP1, ZNF483

Column: mmc3.xlsx-Sheet1-CCK
Caption: We divided neuron-enriched genes into glutamatergic neuron- and GABAergic neuron-enriched genes and their subtypes (**Table S2**)  Table S2. Cell type-enriched gene list, related to Figures 1 and 2
Genes (19): CAMK1G, CCK, CREG2, CRHBP, GDA, GRIN2A, HTR2A, KCNC2, NRSN1, RGS4, RXFP1, SERPINI1, SGTB, SLC2A13, SLC60A1, SYN1, THRB, VIP, YWHAH

Column: mmc3.xlsx-Sheet1-VIP
Caption: We divided neuron-enriched genes into glutamatergic neuron- and GABAergic neuron-enriched genes and their subtypes (**Table S2**)  Table S2. Cell type-enriched gene list, related to Figures 1 and 2
Genes (19): CCK, CREG2, CRHBP, GDA, GRIN2A, GRPR, HSPB3, HTR2A, PRKCB, RGS4, RXFP1, SGTB, SLC17A7, SLC60A1, SYN1, SYP, TAC3, TRHDE, VIP

Column: mmc3.xlsx-Sheet1-PAN
Caption: We divided neuron-enriched genes into glutamatergic neuron- and GABAergic neuron-enriched genes and their subtypes (**Table S2**)  Table S2. Cell type-enriched gene list, related to Figures 1 and 2
Genes (30): CALB1, ENTPD3, GABRA1, GABRB2, GAD1, GAD2, GOT1, GPR158, GPRASP1, KCNH1, KCNIP4, NAPB, NPTN, NRIP3, NRXN3, PCP4, RCAN2, RGS4, SCG2, SCN1A, SCN8A, SLC12A5, SLC32A1, SLC7A14, SV2B, SYNJ1, SYNPR, TMEM130, TSPYL2, ZNF483

Column: mmc3.xlsx-Sheet1-L1
Caption: We divided neuron-enriched genes into glutamatergic neuron- and GABAergic neuron-enriched genes and their subtypes (**Table S2**)  Table S2. Cell type-enriched gene list, related to Figures 1 and 2
Genes (7): CNR1, EPHA7, FSTL5, GNG4, GRIK2, KIT, RELN

Column: mmc3.xlsx-Sheet1-L2-4
Caption: We divided neuron-enriched genes into glutamatergic neuron- and GABAergic neuron-enriched genes and their subtypes (**Table S2**)  Table S2. Cell type-enriched gene list, related to Figures 1 and 2
Genes (20): ADD2, ARHGAP20, B3GALT2, CACNA1E, CDK5R1, CSRNP3, DCLK1, GABRB3, GRIA3, GRIN2B, KIF3C, LRRTM2, MARK1, NBEA, NEDD4L, NELL2, NOL4, PRKAR2B, SCN3A, UNC5D

Column: mmc3.xlsx-Sheet1-L4
Caption: We divided neuron-enriched genes into glutamatergic neuron- and GABAergic neuron-enriched genes and their subtypes (**Table S2**)  Table S2. Cell type-enriched gene list, related to Figures 1 and 2
Genes (17): ARHGAP20, ATRNL1, B3GALT2, CDH13, CDKL5, CSRNP3, GRIA3, GRIN2B, GRK3, KALRN, LINGO2, LMO7, LRRC7, LRRC8B, MAP2, SYT16, UNC5D

Column: mmc3.xlsx-Sheet1-L6
Caption: We divided neuron-enriched genes into glutamatergic neuron- and GABAergic neuron-enriched genes and their subtypes (**Table S2**)  Table S2. Cell type-enriched gene list, related to Figures 1 and 2
Genes (6): CDK5R1, MARK1, NBEA, NELL2, NOL4, UNC5D
